Source: Rummagene, which extracts columns of genes from supplementary tables. Genes are given as human symbols even where the study used another organism, and not in the table's order.

Genes (16): AKR1C1 AKR1C2 C3 CEBPD CFB GBP2 IFITM1 IFITM2 IFITM3 LCN2 PLAAT4 S100A7 S100A8 S100A9 TMC5 TUBB3
Column: bctt-8-013.nxml--Gene
Caption: IL-6 pathway activation by combining their expression intensity into a PAS (Figure 3 and **Table 2**)  The identified IL-6 gene signature in ERα-positive breast cancer cell linesAKR1C1AKR1C2C3CEBPDCFBGBP2IFITM1IFITM2IFITM3LCN2RARRES3S100A7S100A8S100A9SerpinA3TMC5TUBB3

Paper: PMC4745841
